Paper: PMC9260928
Gene lists read by software from the paper's tables and supplementary files (Rummagene). Names were converted to human gene symbols, whatever the organism studied; row order is not kept.

Column: ao2c01820.nxml--gene_symbol
Caption: 12 overlapping genes was discriminated as common DEGs from these four methods (Figure 5c). **Table 3**  List of 12 Overlapping DEG Names with Their Four Different (Degree, DMNC, MNC, and MCC) cytoHubba Algorithm ScoresCTNNB1EGFRSHHSOX2BMP4ITGB1SRCISL1HEY1SFRP1TNCSHOX2
Genes (12): BMP4 CTNNB1 EGFR HEY1 ISL1 ITGB1 SFRP1 SHH SHOX2 SOX2 SRC TNC
